Paper: PMC10243915 (part 14 of 17)
Source: Rummagene, which extracts columns of genes from supplementary tables. Genes are given as human symbols even where the study used another organism, and not in the table's order.

Column: uxad037_suppl_supplementary_table_s1a.pdf-290-VPS41
Caption: the pSS group compared with the control group, which are shown in Fig. 1A, **Supplementary Table S1**  Click here for additional data file
Genes (24): VCPIP1, FAM161B, BAGE5, CHRAC1, FOXE3, TSPAN31, XAGE1B, ARL13B, DMKN, LMBRD1, NKG7, TMF1, ZDHHC8, ZNF320, FRMD4A, TP53, ZBTB4, BRIX1, SHH, NRF1, THEM5, MAP4K5, EIF2AK1, C4orf46

Column: uxad037_suppl_supplementary_table_s1a.pdf-291-F8A1
Caption: the pSS group compared with the control group, which are shown in Fig. 1A, **Supplementary Table S1**  Click here for additional data file
Genes (24): SATB1, ADGRG1, CFAP95, PAPSS2, C1orf105, MYL9, SFRP5, ZNF563, ZNF791, CIAPIN1, CD200R1L, SZT2, COPG2, ZNF414, ROCK1, TMPRSS9, COPB1, GPR3, GMPPB, CPXCR1, SIRT5, ESRP1, RANBP3, TMEM192

Column: uxad037_suppl_supplementary_table_s1a.pdf-292-TMPRSS6
Caption: the pSS group compared with the control group, which are shown in Fig. 1A, **Supplementary Table S1**  Click here for additional data file
Genes (29): ACTN3, ETV2, KANSL1, NHP2, CMTM3, CYB561D2, LLGL1, KCNRG, ITGAE, WNK1, TMEM161A, MDC1, CNKSR1, DDT, PRMT5, UCN3, MTMR12, LENG1, GPRIN1, POU6F1, ATXN10, CCM2L, KCNK12, BEX4, PANK3, ECI2, CLMN, NT5C1A, TBCD

Column: uxad037_suppl_supplementary_table_s1a.pdf-293-PIF1
Caption: the pSS group compared with the control group, which are shown in Fig. 1A, **Supplementary Table S1**  Click here for additional data file
Genes (25): USP17L2, ALDH3B1, ITM2B, VEZT, TBC1D3F, NPTX1, UGT1A3, TBC1D3, HMBOX1, NSMCE4A, NEUROG3, CD47, TAF2, ASCC2, EDEM1, SCAF4, SZT2, MAPKBP1, UQCRQ, NSD3, MLLT11, BLOC1S2, PLEKHO2, LCOR, GATA3

Column: uxad037_suppl_supplementary_table_s1a.pdf-294-LOC100133095
Caption: the pSS group compared with the control group, which are shown in Fig. 1A, **Supplementary Table S1**  Click here for additional data file
Genes (27): IMPA1, MAN2A2, DYSF, PAK6, SCRT2, SPTB, MALSU1, ICA1, PRR20D, ELF3, VWCE, STAU1, GLIPR2, SKP1, FMR1NB, H2AC25, TAF7L, RBX1, TMPRSS11D, AKR1E2, IL10RA, IFT70A, BCL6B, ELOVL5, LRRC56, ACP1, CRYBG2

Column: uxad037_suppl_supplementary_table_s1a.pdf-296-ITSN1
Caption: the pSS group compared with the control group, which are shown in Fig. 1A, **Supplementary Table S1**  Click here for additional data file
Genes (26): ARHGAP11B, FUBP3, CARD19, YBX1, NDUFB8, CETP, BLMH, RGPD8, LMTK2, COX7B, SLC7A5, KLHL18, SLC36A4, EPS8, ZNF500, CASD1, DZIP1L, RGN, ABCB10, LRCH3, PADI4, MMP26, TRMT112, NOL4L, ADAMTS15, OR4C3

Column: uxad037_suppl_supplementary_table_s1a.pdf-297-LOC642833
Caption: the pSS group compared with the control group, which are shown in Fig. 1A, **Supplementary Table S1**  Click here for additional data file
Genes (26): TRPV2, THBS4, UBL4B, EXOC6B, PPA1, BLVRB, CCDC42, MYBL2, YY1AP1, SEPHS1, IREB2, ASPA, HBS1L, CCDC117, EEF1D, RNF138, TBX18, HEY1, ABCC12, NR1D1, BAALC, RDH11, KRT19, ZNF790, LRRN4, CCL27

Column: uxad037_suppl_supplementary_table_s1a.pdf-298-LYZL2
Caption: the pSS group compared with the control group, which are shown in Fig. 1A, **Supplementary Table S1**  Click here for additional data file
Genes (26): ZFX, GINS1, LUC7L2, OR2T12, SCGB1A1, ERO1A, SLC46A2, CZIB, TMEM233, MGAT1, HOXD12, AKAP17A, SLC30A2, PAOX, AKT3, PACSIN1, STIMATE, HLA-DMA, FEV, ANKRD34A, ELOVL7, KCNH8, NFKBIB, AGPAT5, ZDHHC15, CUTC

Column: uxad037_suppl_supplementary_table_s1a.pdf-299-FAM179B
Caption: the pSS group compared with the control group, which are shown in Fig. 1A, **Supplementary Table S1**  Click here for additional data file
Genes (26): OTUD1, SVIL, MAPK1IP1L, ACSM4, OSTM1, ZNF644, SETD6, NACA2, C6orf120, CDK12, KPNA3, ZNF444, ELP3, AKR1D1, TPM3, MXI1, TCEAL5, SRSF5, CFH, LRRC42, FXYD1, SGPL1, UBXN6, TSSK6, TPSG1, AAGAB

Column: uxad037_suppl_supplementary_table_s1a.pdf-301-C3orf74
Caption: the pSS group compared with the control group, which are shown in Fig. 1A, **Supplementary Table S1**  Click here for additional data file
Genes (23): GTPBP3, ZMYM6, SPI1, LAMTOR3, TAF1A, HLCS, NELFCD, CDH7, UBA52, DVL3, ADAM18, OR52K1, TTC36, GNG4, UNCX, DAB2IP, ATP6V1B2, MICOS13, SUN5, PTPN7, GFRA3, BEGAIN, GGA1

Column: uxad037_suppl_supplementary_table_s1a.pdf-302-ERV3
Caption: the pSS group compared with the control group, which are shown in Fig. 1A, **Supplementary Table S1**  Click here for additional data file
Genes (21): PTGR1, KRT6A, CEP76, HEMK2, CHMP1B, OR3A1, SLC38A11, CLEC3A, KIAA1549, ACVR1C, NFKBIL1, MAGEB16, CMSS1, NBPF9, GNAZ, ZNF687, MFRP, SOX15, CDCA8, GRAMD1C, ZNF341

Column: uxad037_suppl_supplementary_table_s1a.pdf-303-LRWD1
Caption: the pSS group compared with the control group, which are shown in Fig. 1A, **Supplementary Table S1**  Click here for additional data file
Genes (24): HBD, HSPB3, GDF2, LEO1, METTL16, ANGPT1, ASB15, KRTAP19-6, NAAA, ZNF567, UBR4, FAM177B, HCK, DHCR24, ELMO2, DPH3, TBCEL, IRF2BP2, HOXC4, RNF7, NLGN4X, PPP3R1, TOM1L2, DESI1

Column: uxad037_suppl_supplementary_table_s1a.pdf-304-LOC648230
Caption: the pSS group compared with the control group, which are shown in Fig. 1A, **Supplementary Table S1**  Click here for additional data file
Genes (27): LRRC43, VPS53, MYBPH, OTUD6B, OR1B1, DEUP1, PHLDB3, AP3D1, MAPKAPK2, SEMA7A, POU4F1, DEFB114, CARD6, KCNH4, ASNSD1, KSR1, ADGRL1, PRPSAP2, PKD1L3, HSD17B10, COMMD8, ARL9, DOK2, RFC3, KBTBD11, UBXN1, CPSF1

Column: uxad037_suppl_supplementary_table_s1a.pdf-305-EGF
Caption: the pSS group compared with the control group, which are shown in Fig. 1A, **Supplementary Table S1**  Click here for additional data file
Genes (26): CFAP47, PIM3, SLC4A1AP, DAGLB, NOC2L, IVL, CGB7, C19orf33, GSDMB, SSU72, UBE3B, ZNF782, LSM3, GCSH, ZNF280A, FBLN7, CPXM1, STOML3, SHC2, PHOX2A, ATP1B1, GCA, COX6A2, MIMS2, RAD9A, RRAS2

Column: uxad037_suppl_supplementary_table_s1a.pdf-306-LOC100127982
Caption: the pSS group compared with the control group, which are shown in Fig. 1A, **Supplementary Table S1**  Click here for additional data file
Genes (25): TRPV1, SAGE1, TRMT1, ACSF2, MCM7, CCL11, GRIN2C, CA9, CCNL1, TBX10, AFG2B, RASA3, TCEANC2, GFI1, TNIP2, FAM219B, SYT6, PCDHGA12, CALML3, ELF4, MAK, ZNF107, LPAR2, HBA1, POLR2J3

Column: uxad037_suppl_supplementary_table_s1a.pdf-307-MIR1202
Caption: the pSS group compared with the control group, which are shown in Fig. 1A, **Supplementary Table S1**  Click here for additional data file
Genes (23): TLCD3B, CD82, UBR5, FAM162A, NSD2, ZNF281, FDXACB1, KCNA4, DNM1L, DET1, GNAS, CASP10, SRGN, ZBTB11, FOXRED2, GHDC, KCNA2, GTF3C2, SLC25A22, FAR1, ZNF784, OR10K2, ANAPC10

Column: uxad037_suppl_supplementary_table_s1a.pdf-309-LOC100131139
Caption: the pSS group compared with the control group, which are shown in Fig. 1A, **Supplementary Table S1**  Click here for additional data file
Genes (31): THBS2, CABP7, CCAR1, KLHL9, NDE1, PIWIL1, ICA1L, BTBD17, RABGEF1, CYB5R5, SPHK2, FSIP1, KLHDC1, METTL14, A4GNT, H2AZ1, MINDY3, ZBTB17, COMMD7, TMEM74B, SMAD4, TMBIM1, GCNT2, CYP2U1, STX12, FDX2, SCRN1, LRRK2, DACH1, OR52W1, CLDN12

Column: uxad037_suppl_supplementary_table_s1a.pdf-310-LOC649917
Caption: the pSS group compared with the control group, which are shown in Fig. 1A, **Supplementary Table S1**  Click here for additional data file
Genes (25): CORO2A, MED7, IRF5, STAT6, ITIH6, KIF1B, BRD7, SENP7, DGKD, LAMB4, CDCA3, TRO, DSCAM, VMO1, SMAGP, CAMK2A, PCDHB4, CXCL8, HACD2, CDS1, DSP, VNN1, CDC34, ALDH1A2, CPA3

Column: uxad037_suppl_supplementary_table_s1a.pdf-311-LOC100130086
Caption: the pSS group compared with the control group, which are shown in Fig. 1A, **Supplementary Table S1**  Click here for additional data file
Genes (25): ZMYND12, ACTL6B, PRRC2A, SGCA, MDP1, STPG4, C1orf52, NT5DC1, RNASEL, RASSF3, GRXCR1, EIF4A1, FBLN1, CIMIP1, CDK5R2, ZFAND2B, LRRIQ3, MAVS, MOB1A, OR2L13, KRTAP4-11, SLC27A2, PTF1A, B4GALT6, SNAI3

Column: uxad037_suppl_supplementary_table_s1a.pdf-312-NTN1
Caption: the pSS group compared with the control group, which are shown in Fig. 1A, **Supplementary Table S1**  Click here for additional data file
Genes (26): DPH5, OR13D1, CRYAA, MRPS10, PXDN, SNX24, DUSP26, TCEAL8, RPP25L, CSRNP2, ATXN1, ARRDC5, XIAP, ICE2, TTC16, HELQ, PTX4, DCLRE1B, RNF157, CLVS1, OR10H1, XCL2, RAB26, ABR, PADI1, THAP9

Column: uxad037_suppl_supplementary_table_s1a.pdf-313-FAM48A
Caption: the pSS group compared with the control group, which are shown in Fig. 1A, **Supplementary Table S1**  Click here for additional data file
Genes (23): KIDINS220, PIK3CB, MGME1, S100A16, MTOR, SYNGAP1, DEDD, INTS4, SLC35E3, EXOC3L2, ARFIP2, IL1A, GOLGA6A, CCN5, RABL6, DICER1, CPTP, RECK, KIFBP, TMC7, CATSPERB, INSL5, UBA2

Column: uxad037_suppl_supplementary_table_s1a.pdf-314-LOC642033
Caption: the pSS group compared with the control group, which are shown in Fig. 1A, **Supplementary Table S1**  Click here for additional data file
Genes (27): NSUN7, MTX3, MUC20, DHFR, VPS52, BPIFB4, C11orf24, FASTKD4, TNRC6A, LCN10, ZNF280C, SEPTIN10, BCL2L12, KALRN, UCK1, IKBKE, TRIM41, CFAP46, POLL, CBLN3, CNIH3, QKI, CLEC5A, ARMCX3, ZNF302, TUBA3E, GLYATL3

Column: uxad037_suppl_supplementary_table_s1a.pdf-315-HLA-DRB5
Caption: the pSS group compared with the control group, which are shown in Fig. 1A, **Supplementary Table S1**  Click here for additional data file
Genes (25): MAN1A1, IGF2BP2, SLC22A24, ZCCHC7, GDPD5, ACSL6, ADAMTSL3, CRBN, AKAP10, CEACAM20, PRR32, SAMD4B, PDK1, ROBO3, EMG1, HIP1R, ATXN2L, PANK1, MBD3L5, CDK5RAP2, PRIMPOL, PRSS3, CHST9, NAP1L2, TXNDC5

Column: uxad037_suppl_supplementary_table_s1a.pdf-316-TTC23
Caption: the pSS group compared with the control group, which are shown in Fig. 1A, **Supplementary Table S1**  Click here for additional data file
Genes (23): ITGAL, ATF7IP, MZT1, PRKCSH, VPS37A, E2F1, MED12L, NUP42, AMY1B, CCL3L3, HROB, RMDN2, SF3B3, PTPN14, PUS7L, IL24, SSX2IP, TSPAN4, SORD, RELCH, SLC22A8, SYT17, DDX1

Column: uxad037_suppl_supplementary_table_s1a.pdf-317-FKSG29
Caption: the pSS group compared with the control group, which are shown in Fig. 1A, **Supplementary Table S1**  Click here for additional data file
Genes (27): TSPAN32, MGAT5B, STX19, PDE6B, PLPBP, UCP2, TESC, ETV3, DYNC2I1, M1AP, CD2BP2, CNTN2, CYP2S1, CPLANE1, JAZF1, SEMA5B, RBM6, KIF3B, NRP1, MT3, PRSS54, TIMM17A, EPM2AIP1, GSX1, C8orf48, C1S, CCDC73

Column: uxad037_suppl_supplementary_table_s1a.pdf-318-SNORA28
Caption: the pSS group compared with the control group, which are shown in Fig. 1A, **Supplementary Table S1**  Click here for additional data file
Genes (25): MCHR1, RLBP1, SLC5A8, OR4K13, RAC1, SIRAL1, FNBP4, PSAT1, TAF13, SFXN5, MRFAP1, SLC6A14, CYP17A1, SMCO3, EGR1, FBXO27, EPS8L2, CORO6, NOXO1, COG4, CFAP210, DPPA3, LRRC46, ADAM2, RHOXF1

Column: uxad037_suppl_supplementary_table_s1a.pdf-319-CHST8
Caption: the pSS group compared with the control group, which are shown in Fig. 1A, **Supplementary Table S1**  Click here for additional data file
Genes (26): ZNF443, PELI1, ZBTB37, MTNR1A, SPATA31A7, DNAAF10, RXRG, NOPCHAP1, COA3, NAPSA, N4BP2L2, IP6K3, PIN1, EHD1, AP3B2, ELOVL1, STX16, WDR43, EBNA1BP2, CLSTN1, P2RY10, CHKA, HIVEP2, SNX29, MGARP, MOSMO

Column: uxad037_suppl_supplementary_table_s1a.pdf-320-DLL4
Caption: the pSS group compared with the control group, which are shown in Fig. 1A, **Supplementary Table S1**  Click here for additional data file
Genes (26): KRTAP19-7, RPGRIP1, ACER3, PLCD3, AGPAT3, SKP2, MAGEB18, OCIAD2, BACH1, ZRANB2, ATP13A2, CYP2C19, ADAT3, FUT8, GASK1A, RFPL2, IRF6, ACMSD, PRDM11, FANCB, CTAG1B, UGT2A1, SUV39H2, VSIR, VSTM2A, CBL

Column: uxad037_suppl_supplementary_table_s1a.pdf-321-LOC727832
Caption: the pSS group compared with the control group, which are shown in Fig. 1A, **Supplementary Table S1**  Click here for additional data file
Genes (23): RBBP6, ATP5IF1, PIGT, BMP6, RUSC1, MCAT, TMEM80, DNMT3A, LRRTM2, ADGRB1, TAB2, ZNF233, PAICS, FCHSD2, PRDM13, IFNLR1, HS3ST6, MYEOV, PNPO, CAB39L, PCM1, MRPS24, BAG5

Column: uxad037_suppl_supplementary_table_s1a.pdf-323-C12orf43
Caption: the pSS group compared with the control group, which are shown in Fig. 1A, **Supplementary Table S1**  Click here for additional data file
Genes (27): ECD, SLC35F4, SLC38A10, MAL, SAG, CTRB2, MEPE, RBMY1J, KBTBD2, MTMR2, HMG20B, SAXO2, PEG3, RNF217, PRMT9, UQCC6, UTP14C, GUCA2A, MAGED4B, RPS27L, CEACAM3, METTL22, SULF1, SERPINB10, HNRNPD, H4C2, ACTRT3

Column: uxad037_suppl_supplementary_table_s1a.pdf-324-LOC648608
Caption: the pSS group compared with the control group, which are shown in Fig. 1A, **Supplementary Table S1**  Click here for additional data file
Genes (27): HES5, MTURN, ABCA8, LMTK3, ARMC7, FCF1, H4C15, FBXL22, GRIN2B, RTN2, ATRIP, CRNN, GTPBP8, TBX19, DNAH11, TMEM151A, SYNGR4, DIPK2A, TNFSF4, H1-1, ADIPOQ, KCNMB2, OTUD7A, NR1H3, MRPL13, UBE2S, MNX1

Column: uxad037_suppl_supplementary_table_s1a.pdf-325-CCDC113
Caption: the pSS group compared with the control group, which are shown in Fig. 1A, **Supplementary Table S1**  Click here for additional data file
Genes (21): OR1K1, VDR, MID1IP1, KLRK1, ZNF629, PEBP4, PRKCB, GOLGA7B, UPB1, RPTOR, TMEM65, RARB, GGN, WHRN, MICAL3, PILRB, ASTE1, ELP6, FOXN1, EDDM3B, RIN3

Column: uxad037_suppl_supplementary_table_s1a.pdf-326-ZNF714
Caption: the pSS group compared with the control group, which are shown in Fig. 1A, **Supplementary Table S1**  Click here for additional data file
Genes (27): IL1RAPL1, GPR88, CYLC1, DCTN1, MNAT1, HTR3C, VEZF1, LUZP1, ZNF383, NCS1, RPL39, OR5H2, TMEM63A, MYH2, RAD51D, BPIFB2, SLCO4C1, DNAH2, CLNS1A, GBA1, CFAP47, HINT2, GCK, SULT1C3, PGCKA1, CD109, CTAGE6

Column: uxad037_suppl_supplementary_table_s1a.pdf-327-LOC388948
Caption: the pSS group compared with the control group, which are shown in Fig. 1A, **Supplementary Table S1**  Click here for additional data file
Genes (24): ZNF470, PKIG, RRN3, GSG1, SYNE2, SLC25A45, DGUOK, AP1B1, PIGU, WDFY4, NACC2, THPO, GOT1, EFCAB3, CCT4, ANTKMT, CHPT1, INPPL1, NDUFAF8, SCAMP1, ARHGAP20, GPR87, CNN2, PRAMEF12

Column: uxad037_suppl_supplementary_table_s1a.pdf-328-C11orf58
Caption: the pSS group compared with the control group, which are shown in Fig. 1A, **Supplementary Table S1**  Click here for additional data file
Genes (23): ELP4, SLC9C2, CDKN2AIP, ORAI1, MCM9, NHSL3, SHISAL2A, TNFRSF25, PHKB, PLPP4, DPY19L1, CYP2F1, SVBP, FBXW12, KLHDC7A, FBXW8, HRC, FOXB2, TEX13B, PRIM2, TM6SF1, PTER, PADI2

Column: uxad037_suppl_supplementary_table_s1a.pdf-329-NTSR1
Caption: the pSS group compared with the control group, which are shown in Fig. 1A, **Supplementary Table S1**  Click here for additional data file
Genes (24): CASR, FRG2B, IL12RB1, USF2, RHOT2, C1orf216, TACR2, ZNF774, EPDR1, CDYL2, SELENOO, SDF2, NUGGC, OR7A10, SPC25, CA6, SYT11, ASH2L, INTS14, ODAD4, PTGER3, STRIP1, IQGAP3, UBE2K

Column: uxad037_suppl_supplementary_table_s1a.pdf-330-LOC643012
Caption: the pSS group compared with the control group, which are shown in Fig. 1A, **Supplementary Table S1**  Click here for additional data file
Genes (24): ANKRD13D, ZNF839, RUNDC3A, PPP4R3A, KIAA0408, PLCZ1, BRD8, NLRP9, TBC1D7, UGP2, COL4A1, RTP1, ANKMY2, POLE4, SUOX, C8A, AGPAT1, KLF8, MTPAP, RBM11, SIDT1, NSUN3, WDFY4, KRTAP4-8

Column: uxad037_suppl_supplementary_table_s1a.pdf-331-LIPG
Caption: the pSS group compared with the control group, which are shown in Fig. 1A, **Supplementary Table S1**  Click here for additional data file
Genes (31): LARS1, MACF1, POM121L2, APLF, CAP1, PARL, GMPPA, DPY30, POLN, MTA1, PRR14L, TTC19, TEX264, CCDC198, MADCAM1, MPV17L2, TOX4, CELSR3, EXOC8, ATP1A4, SMCR8, TGFB1I1, C22orf39, OR13G1, CHRNA6, PIP5KL1, NBPF1, FRG2C, IFNA21, ZMYM5, PTGES

Column: uxad037_suppl_supplementary_table_s1a.pdf-333-CCDC137
Caption: the pSS group compared with the control group, which are shown in Fig. 1A, **Supplementary Table S1**  Click here for additional data file
Genes (22): DCAF17, ZNF700, PLA2G2A, PPP2R1B, EXOC3, LIPK, SERF1A, RFX3, RPL11, TMEM161B, FAM204A, RHBDD1, POLG2, SLC6A20, TNFRSF10D, PRX, SMR3A, POLDIP2, ROM1, SRD5A3, ARL14EP, HPCAL1

Column: uxad037_suppl_supplementary_table_s1a.pdf-335-C3orf54
Caption: the pSS group compared with the control group, which are shown in Fig. 1A, **Supplementary Table S1**  Click here for additional data file
Genes (23): IZUMO1, HAS2, ARPP19, LYSMD3, DRD4, PPM1J, RAB4B, TRPM6, TMEM38B, HOXB13, ZNF366, GPC5, SLC1A7, CNN1, SPIN3, FAM163B, MYO15A, KDM4A, PPP5C, MAN2B2, SCAF11, FAIM, AUH

Column: uxad037_suppl_supplementary_table_s1a.pdf-337-LOC644003
Caption: the pSS group compared with the control group, which are shown in Fig. 1A, **Supplementary Table S1**  Click here for additional data file
Genes (21): TLK1, PTK2B, PLCG1, ZDHHC1, CRTAM, THAP5, LY6G5C, GPR78, TTC7B, EPB41L5, ZNF517, GPR153, EPB41L4A, RNF144B, CD72, NSUN6, KCTD7, HSFX1, PKDCC, FBXO34, BCL7A

Column: uxad037_suppl_supplementary_table_s1a.pdf-338-CHAF1B
Caption: the pSS group compared with the control group, which are shown in Fig. 1A, **Supplementary Table S1**  Click here for additional data file
Genes (23): SUZ12, AMDHD1, NIP7, CYP51A1, MATCAP2, ABCC1, GLDC, SEPTIN11, METTL18, SLC15A4, WRN, TBC1D20, RPL28, MIF4GD, SMO, ZBTB24, WDR76, DTNBP1, TMEM14C, MYL12A, ESAM, CAPNS1, LRIT3

Column: uxad037_suppl_supplementary_table_s1a.pdf-339-APBA1
Caption: the pSS group compared with the control group, which are shown in Fig. 1A, **Supplementary Table S1**  Click here for additional data file
Genes (21): ATP5PF, ZNF614, ATE1, OLR1, LIPA, NBPF11, AEBP2, RAB23, ACYP1, ITGB3, PCYOX1, CYP26B1, NOM1, CXCR4, SBSPON, TNFRSF10A, KIF13A, LDAH, SLTM, CEACAM6, G6PC2

Column: uxad037_suppl_supplementary_table_s1a.pdf-340-LOC100129158
Caption: the pSS group compared with the control group, which are shown in Fig. 1A, **Supplementary Table S1**  Click here for additional data file
Genes (25): FBXO16, TNFSF9, ZNF676, SMCP, IL15RA, SNAP91, SOCS4, NKD2, SLC9A7, PRKAR2A, TNFRSF10B, CALHM5, RESF1, KLRD1, LRFN1, CIDEA, CSAG1, TBC1D3G, SMIM3, WDR59, NICN1, LEKR1, NNAT, WNT8A, OR7G1

Column: uxad037_suppl_supplementary_table_s1a.pdf-341-ZNF232
Caption: the pSS group compared with the control group, which are shown in Fig. 1A, **Supplementary Table S1**  Click here for additional data file
Genes (23): SPMAP2, GPX3, QSOX1, ZNF8, KLRC3, GALP, ASAH1, SEC24A, EHBP1L1, FAF1, PCGF1, H4C11, MBD6, FHIP2A, UFM1, RWDD1, IQCF1, PRDM5, RAB8B, NEK10, SEBOX, JAG1, RCBTB1

Column: uxad037_suppl_supplementary_table_s1a.pdf-342-LOC100133444
Caption: the pSS group compared with the control group, which are shown in Fig. 1A, **Supplementary Table S1**  Click here for additional data file
Genes (23): NOXA1, SPTBN5, CTU2, DLEC1, CAPN15, SP6, TAF10, SLC17A4, CCDC170, TPD52L1, TSPAN6, LIFR, EPYC, NUP160, ADPRS, RLN1, ZNF461, SLC13A1, ODR4, PHF3, CABLES1, TUBG2, RSPH4A

Column: uxad037_suppl_supplementary_table_s1a.pdf-343-NPIP
Caption: the pSS group compared with the control group, which are shown in Fig. 1A, **Supplementary Table S1**  Click here for additional data file
Genes (24): ZNF777, CD300E, NUF2, TRMU, GPIHBP1, ANAPC13, OR6C1, FUT7, NCOA6, TCF4, CTNNB1, ZNF593, SLC25A10, SIAH3, HMGA1, KHDC1, NDUFB7, LTAP1, MBD1, FYRD1, EOLA1, LGALS2, STH, TRIM58

Column: uxad037_suppl_supplementary_table_s1a.pdf-344-MIR548F5
Caption: the pSS group compared with the control group, which are shown in Fig. 1A, **Supplementary Table S1**  Click here for additional data file
Genes (29): FGL1, UBXN11, TUBD1, MORN4, GPR52, EPS8L3, ANLN, TFG, PRNP, ZNF665, TSC1, AK8, HEATR3, BPI, RPS6KB2, PGC, ATF6B, MUC5AC, SEC22C, BCR, LONRF1, CPD, TMEM184C, CSF2RA, GDF5, CLCN2, CC2D2A, PPP2R5D, EIF4H

Column: uxad037_suppl_supplementary_table_s1a.pdf-345-SPANXN3
Caption: the pSS group compared with the control group, which are shown in Fig. 1A, **Supplementary Table S1**  Click here for additional data file
Genes (26): BLK, B4GALT3, SEMA4D, NBPF10, WNT11, PPP2R3A, GNMT, ZKSCAN2, JAK3, IFNE, KDM2B, RAB6A, DIP2A, CREBL2, GNA14, MUC6, THRB, PNPLA7, F2RL3, NSMF, ANKRD12, ASAP1, REV3L, CATSPERE, KCNN1, CTXN2

Column: uxad037_suppl_supplementary_table_s1a.pdf-346-LOC644452
Caption: the pSS group compared with the control group, which are shown in Fig. 1A, **Supplementary Table S1**  Click here for additional data file
Genes (24): GALNT4, RNF214, MGLL, SCP2D1, KRI1, TLE5, RAX2, CLVS2, MSL1, MDM2, SLC25A43, CCDC93, IK, SNCAIP, KLHL5, PCGF6, UTP18, FAM234B, CAPRIN1, RHNO1, HERPUD2, SKA1, OR8D1, RASSF9

Column: uxad037_suppl_supplementary_table_s1a.pdf-347-SERPINA7
Caption: the pSS group compared with the control group, which are shown in Fig. 1A, **Supplementary Table S1**  Click here for additional data file
Genes (24): MMP25, SF1, EIF4E1B, LMO3, VSTM1, NT5M, CLEC4F, FUOM, DEFB105B, NOS1, TSPYL5, RASIP1, SKI, ST8SIA5, IFNA8, STK36, CLMB, USP17L5, RAD54B, GFOD1, TMEM45A, BANF2, EXOC2, CLDN20

Column: uxad037_suppl_supplementary_table_s1a.pdf-348-ANKRD36B
Caption: the pSS group compared with the control group, which are shown in Fig. 1A, **Supplementary Table S1**  Click here for additional data file
Genes (23): NUDT9, OTUD6A, CERKL, RPL39L, KIF5A, MALRD1, HRCT1, MAGEC1, CTIF, BTNL9, H2BC12, MED15, AJAP1, FBXL20, RAMP2, NOSTRIN, DIO3, CAMK2B, ZNF708, PRPF39, CENPH, GAS1, PTGIS

Column: uxad037_suppl_supplementary_table_s1a.pdf-349-LOC646043
Caption: the pSS group compared with the control group, which are shown in Fig. 1A, **Supplementary Table S1**  Click here for additional data file
Genes (23): LRRC4C, KIF16B, GHRH, SLC2A12, TTC8, TRIT1, CCDC61, LARP1B, SF3B4, NDST3, ARHGEF18, JAKMIP1, ZNF821, ZNF773, PLD6, AEN, TTC7A, H2AC13, ZNF12, CROT, PTPN20, CT45A6, RTKN

Column: uxad037_suppl_supplementary_table_s1a.pdf-350-LOC642344
Caption: the pSS group compared with the control group, which are shown in Fig. 1A, **Supplementary Table S1**  Click here for additional data file
Genes (22): DNAJC5G, SLC37A3, HOXC11, ADTRP, HPSE2, ADAM22, SV2A, SLC44A5, GDF10, SLC35B3, SPAST, ZFYVE1, LRP2BP, OR2T6, NKAIN1, ABITRAM, GRID2, PSMD9, ARMC2, TBC1D31, GLI2, HELT

Column: uxad037_suppl_supplementary_table_s1a.pdf-351-TAS2R14
Caption: the pSS group compared with the control group, which are shown in Fig. 1A, **Supplementary Table S1**  Click here for additional data file
Genes (25): LETM1, OR52B6, CUX1, ORC4, TMEM230, UFSP1, RPS17, MFSD12, CACNA1B, SPRED1, CHODL, MRRF, HAPLN2, BTN3A2, MBD5, AQP3, SLC27A6, RAD54L2, PWP1, BBC3, LFNG, PLOD3, ARL6IP1, ENTPD1, HOXC13

Column: uxad037_suppl_supplementary_table_s1a.pdf-352-LOC642772
Caption: the pSS group compared with the control group, which are shown in Fig. 1A, **Supplementary Table S1**  Click here for additional data file
Genes (24): WDTC1, HTT, DLG3, AP1S1, WDR74, TEDDM1, TSPAN18, B4GALT2, SKIC8, OR10H3, HOXB3, NUDT3, WIPF1, KRTAP11-1, HEATR6, XBP1, PEX2, CIMIP2C, VASH1, TTC39C, KLHL10, GDAP1L1, SHQ1, NXNL2

Column: uxad037_suppl_supplementary_table_s1a.pdf-353-LOC645752
Caption: the pSS group compared with the control group, which are shown in Fig. 1A, **Supplementary Table S1**  Click here for additional data file
Genes (26): ARL14, FRMPD3, SLC25A4, TIMM29, SLC7A6OS, SNAPIN, FARP2, RBM28, KIF4B, SUSD4, NR1I2, PF4, GDAP2, IRX1, SLC75A1, ELOVL3, SERP1, GPHN, TERT, GSAP, PDHA1, FNTB, KCTD18, KCNJ8, DDX19A, GJA10

Column: uxad037_suppl_supplementary_table_s1a.pdf-354-LOC390367
Caption: the pSS group compared with the control group, which are shown in Fig. 1A, **Supplementary Table S1**  Click here for additional data file
Genes (25): SDAD1, GPC1, TLCD3A, DTNB, PRAF2, NDUFAF7, TOMM7, OLFM1, NFS1, THYN1, MNS1, SLC25A17, HPS4, CD200, COMMD2, NXPE1, CYB5R3, ZNF391, EPB41L1, COL18A1, TRIP11, MYORG, MMP10, CLIP1, HNRNPR

Column: uxad037_suppl_supplementary_table_s1a.pdf-355-NUS1
Caption: the pSS group compared with the control group, which are shown in Fig. 1A, **Supplementary Table S1**  Click here for additional data file
Genes (25): PFN3, MAGEB6B, KLK6, TLK2, VAMP1, RAB32, USP17L2, TCHH, OR3A2, WIPI1, HPX, ZNF266, EHBP1, FGF23, METRNL, C1orf74, PDLIM5, GAPDH, CCL4L1, SLAMF8, ADCY3, PTDSS2, SCN8A, CSTF3, SSR4

Column: uxad037_suppl_supplementary_table_s1a.pdf-356-LOC730740
Caption: the pSS group compared with the control group, which are shown in Fig. 1A, **Supplementary Table S1**  Click here for additional data file
Genes (24): TEX29, TACC1, PGA5, DNAAF3, ILDR2, SOD2, GPR160, IRGC, RRAGA, PICK1, PLEKHA2, HSD11B1L, CYTIP, MAP4K3, H3C10, BCAR1, IFT46, MLNR, PYHIN1, LILRA3, TATDN2, OPN1MW2, DDX18, ZCCHC10

Column: uxad037_suppl_supplementary_table_s1a.pdf-357-MYADML
Caption: the pSS group compared with the control group, which are shown in Fig. 1A, **Supplementary Table S1**  Click here for additional data file
Genes (25): CUL5, SEC31A, SLC14A1, LPIN3, JPH3, ZBED8L, LXN, HSF2BP, EXPH5, FERMT2, PPP2CB, MTM1, SPANXB1, EIF2AK3, AAAS, OR1E1, GCM1, RXYLT1, PYCR1, RPL10, ADGRB2, RAB15, B4GALT4, TRPC6, CENPB

Column: uxad037_suppl_supplementary_table_s1a.pdf-358-LOC100131835
Caption: the pSS group compared with the control group, which are shown in Fig. 1A, **Supplementary Table S1**  Click here for additional data file
Genes (25): CSNK1G3, SNRPG, YTHDC1, IGSF8, OXNAD1, KRTAP15-1, TTLL13, GRIA1, THAP6, SSR3, OR7D4, SUGCT, CDH26, HNRNPK, EGFL6, ZFP30, SLCO6A1, USP19, HERC3, RTN4, INSRR, PABPC4L, WDR81, TMEM63C, CPLX1

Column: uxad037_suppl_supplementary_table_s1a.pdf-360-ATP5L
Caption: the pSS group compared with the control group, which are shown in Fig. 1A, **Supplementary Table S1**  Click here for additional data file
Genes (26): ERP29, PTGES2, EPHX3, MRPS14, LIMCH1, ZNF397, B3GLCT, USP2, HDAC5, ZC4H2, ZNG1A, DUSP10, TMTC3, SNAP23, CLK2, THAP8, CCNO, FBXO33, MOCS1, SNAPC2, SLC36A2, UGT2B17, RALGAPA1, SOWAHC, C1orf87, CARF

Column: uxad037_suppl_supplementary_table_s1a.pdf-361-LOC654023
Caption: the pSS group compared with the control group, which are shown in Fig. 1A, **Supplementary Table S1**  Click here for additional data file
Genes (22): KIF4A, PARVB, CYP2R1, ZNF532, CIAO2B, TAPBPL, KLHL25, MRPS2, GZMK, RINL, LNX2, LTB4R2, PIAS1, ANAPC4, MOB4, HOXA6, GNAT1, NAB2, ADCY6, CFAP206, TXNL4A, RAC2

Column: uxad037_suppl_supplementary_table_s1a.pdf-362-LRP1
Caption: the pSS group compared with the control group, which are shown in Fig. 1A, **Supplementary Table S1**  Click here for additional data file
Genes (25): KDM5A, TMEM61, DAND5, COL28A1, ZNF23, TIPE2, POLR3G, TRIM11, C6orf132, PLAAT5, INTU, RFX7, DEFB103A, D2HGDH, RBM48, ZNF680, MASP1, CILP, KIR3DL2, ZNF623, ACTR6, SLC25A31, ENO1, SV2C, H2AB1

Column: uxad037_suppl_supplementary_table_s1a.pdf-364-ZNF775
Caption: the pSS group compared with the control group, which are shown in Fig. 1A, **Supplementary Table S1**  Click here for additional data file
Genes (24): IFT88, SPEM2, INSL3, TSTD2, RYR2, SNAPC5, TMEM39A, MINDY1, BCKDK, CACNA1G, NOS2, EXOSC7, VILL, IZUMO2, HSPA4L, POC1B, FAM222A, MT1B, ADAM10, KCNE3, GSKIP, CDH10, CYP4F3, NIN

Column: uxad037_suppl_supplementary_table_s1a.pdf-366-FGF18
Caption: the pSS group compared with the control group, which are shown in Fig. 1A, **Supplementary Table S1**  Click here for additional data file
Genes (22): TMED6, ODAD1, CD55, ZFPM1, ZSCAN31, ATG5, RNF24, ZNHIT1, CD300LG, H2BC1, FOXP1, BTLA, EOGT, PTPRG, TRAPPC14, TARDBP, SULT1A2, MGST2, N4BP2, ERN2, RHOXF2, ZNF142

Column: uxad037_suppl_supplementary_table_s1a.pdf-367-DKFZP564J102
Caption: the pSS group compared with the control group, which are shown in Fig. 1A, **Supplementary Table S1**  Click here for additional data file
Genes (22): RC3H2, FAM81A, ZNF469, NFASC, CCDC60, LGALS4, DBT, SPRR1A, MFAP1, CCNQ, SLC39A4, VTCN1, ZNF490, OMP, SLC35G4, SGF29, RPL3L, PERP, DAZ1, CA10, SLC2A3, C1QTNF4

Column: uxad037_suppl_supplementary_table_s1a.pdf-368-GOLGA9P
Caption: the pSS group compared with the control group, which are shown in Fig. 1A, **Supplementary Table S1**  Click here for additional data file
Genes (24): ERAP2, NECAB3, NT5C, CPVL, CMIP, PRIMA1, TCP10L, IDUA, NUDT15, ATOSA, AADAT, IQCF3, GAS2L2, MYH1, ADSL, OSBPL11, TMC2, PPM1L, PRKN, XPA, SLC35A2, PCID2, INHBE, PRSS12

Column: uxad037_suppl_supplementary_table_s1a.pdf-369-UBE2V1
Caption: the pSS group compared with the control group, which are shown in Fig. 1A, **Supplementary Table S1**  Click here for additional data file
Genes (25): RNF14, IPPK, LRRC1, FABP4, DIPK1B, SRPRA, PYGB, RNF111, FOXK2, ACOT4, DPH2, DMRTA2, GAGE2B, TLCD4, AVIL, CSPG5, ADSS2, GPATCH11, IQCB1, GFER, EVI5L, TAF8, RPS20, CLDN5, LAPTM4B

Column: uxad037_suppl_supplementary_table_s1a.pdf-371-C19orf21
Caption: the pSS group compared with the control group, which are shown in Fig. 1A, **Supplementary Table S1**  Click here for additional data file
Genes (26): ECT2L, BBS4, VAV3, EIF4EBP2, ARMCX2, MORF4L1, SAXO6, COPB2, DCTN2, ZNF436, C10orf120, HEATR9, CAPN12, SFXN1, ZDHHC22, IP6K2, SEMA3C, SIRAL2, OR4D10, DUS2, RNF145, PTPN2, PHLDB1, SIPA1L2, SCAMP2, KDM8
